Paper: PMC7242752
Gene lists read by software from the paper's tables and supplementary files (Rummagene). Names were converted to human gene symbols, whatever the organism studied; row order is not kept.

Column: fgene-11-00431.nxml--Gene
Caption: more lipid traits (Supplementary Tables S2 and S3 from Willer et al., 2013). In **Table 4**  MetaPhat detection of driver and optimal lipid sets for 13 variants reported to be associated with at least three lipids by GLGC (12)PIGV-NR0B2PPP1R3BLIPC (ALDH1A2)CETPMIR148AAPOETIMD4CILP2LRPAP1 (DOK7)ANGPTL3TRIB1FADS123APOA1
Genes (8): PPP1R3B TRIB1 CETP APOE APOA1 CILP2 ANGPTL3 TIMD4
